Source: Rummagene, which extracts columns of genes from supplementary tables. Genes are given as human symbols even where the study used another organism, and not in the table's order.

Genes (27): ADGRE1, ADIPOQ, BANK1, CACNA1C, CD3D, CES5A, CLIP1, DCLK1, DGAT2, FKBP10, HS6ST2, ITGBL1, KCNMB1, MCTP1, MYH2, MYH4, PDE3B, PECAM1, PTPRB, RBFOX1, RPL29, SPEF2, STAT5A, TAGLN, TBC1D12, TOM1L2, UPK3B
Column: 12863_2025_1308_MOESM2_ESM.pdf-4-MYH1

Genes (55): ACSL1, ADIPOR2, AHSP, ALAS2, ALDOB, ANKS1A, ATP6V0D2, ATP6V1C2, ATP6V1G3, BCL11B, BMPR1B, C1QA, C1QB, CCL4, CCL5, CCSER1, CD163, CD83, CLEC3B, CST3, CUBN, DLC1, DOCK4, ELOVL6, FN1, FTL, GNLY, GPX3, GRAMD1B, HBM, IGF1R, IRAK2, LDB2, MECOM, NAALADL2, NUPR1, PLCB4, PRKCH, PRKG1, RBMS3, RBPJ, S100A1, SERPINB10, SERPINB2, SIK2, SLC8A1, SLIT2, SLIT3, SUGCT, TENM4, TGM3, THEMIS, TMEM213, TMSB10, ZFPM2
Column: 12863_2025_1308_MOESM2_ESM.pdf-6-Unnamed_0

Genes (50): AHSP, ARHGAP15, ATP5IF1, C1QA, C1QB, C1QC, CCDC63, CCL5, CERS6, CLEC4F, CST3, CXCL8, CXCR4, EMILIN2, GNLY, GRIFIN, GRIK2, HBM, IMMP2L, JCHAIN, KLRB1, LDB2, LYZ, MGP, MZB1, NAPSA, NCR1, NPHS2, OIT3, PIP4K2A, PITPNC1, PRKCH, PTPRM, RGS7BP, RIPOR2, S100A8, SAMSN1, SDS, SERPINF1, SFTPA1, SFTPC, SFTPD, SLC34A2, SPRY1, SRGN, SSH2, TCF21, TGM3, TIMP3, ZBTB16
Column: 12863_2025_1308_MOESM2_ESM.pdf-7-ENSSSCG00000006588

Genes (58): ABCA6, ABLIM3, ADGRF5, ADGRL2, ADIPOQ, ADIPOR2, AGER, ANKFN1, ARHGEF28, ATP2A2, C1QB, C1QC, CACNB2, CALCR, CAPS, CARD11, CCDC85A, CD163, CD6, CDH13, CIMAP1B, CIMIP1, COL1A1, COL4A1, CYP4B1, DLC1, DYNLT4, EBF1, ELOVL6, EPB41L4A, F13A1, GJC1, GPRC5A, GUCY1A2, IL2RB, ITGAD, JAZF1, LPL, LSAMP, ME1, MECOM, MRC1, MS4A1, MYO1B, MYOT, OLFML2B, PAX5, PDK4, PI15, PLCB4, PPARA, RBM47, SAMD12, SCML4, SKAP1, SOX5, TSHR, UBASH3B
Column: 12863_2025_1308_MOESM2_ESM.pdf-8-C1QA

Genes (46): AHSP, ALAS2, ASPH, C1QA, C1QB, C1QC, CCDC63, CCL25, DOK6, F13A1, FRMPD4, GLIS3, GNLY, GPR37, GRIK2, IL7R, IL9R, INPP4B, JCHAIN, KLRB1, LYZ, P3H2, PAPPA, PRKG1, RAP1GAP2, RHAG, RHEX, RIPOR2, SDC2, SKAP1, SLC4A1, SLPI, SNCG, SOX13, SOX6, SPP1, STAC, SYNPO2, TENM1, TGM3, TMCC2, TNFAIP3, TOX, TRPC6, TSPAN5, VCAM1
Column: 12863_2025_1308_MOESM2_ESM.pdf-9-MRC1

Paper: PMC11899051
